Gene lists read by software from the paper's tables and supplementary files (Rummagene). Names were converted to human gene symbols, whatever the organism studied; row order is not kept.

Genes (1728): A1CF, AANAT, ABCA1, ABCA10, ABCA13, ABCA6, ABCB1, ABCB4, ABCC2, ABCC3, ABCG2, ABCG5, ABCG8, ABI3BP, ABLIM3, ACADL, ACE2, ACKR2, ACKR3, ACP7, ACRBP, ACSM3, ACSS1, ACTA2, ACTG2, ACTL8, ACVRL1, ADA2, ADAM19, ADAM23, ADAMTS10, ADAMTS16, ADAMTS20, ADAMTS9, ADCY4, ADCY5, ADGRD1, ADGRE2, ADGRF1, ADGRF3, ADGRG2, ADGRG7, ADGRL2, ADH4, ADH6, ADIRF, ADM, ADORA1, ADRA1D, ADRA2A, ADRB2, ADTRP, AFF2, AGAP2, AGBL4, AGRN, AGT, AIFM3, AKAP7, ALDH1A1, ALDH1A2, ALDH1L2, ALDH3A1, ALDOB, ALDOC, ALOX15, ALOX5, ALPI, ALX1, AMDHD1, ANG, ANGPTL2, ANK1, ANKDD1B, ANKK1, ANKRD22, ANKRD29, ANKRD30A, ANKRD33B, ANKRD34A, ANKRD37, ANKRD40CL, ANKRD44, ANKRD6, ANKRD62, ANKS1B, ANKS4B, ANPEP, ANTXR2, ANXA1, ANXA13, ANXA8, AOC3, AOX1, APBA2, APLF, APOB, APOBEC1, APOBEC3B, APOBR, APOE, APOL4, AQP1, AQP7, AR, ARC, AREG, ARHGAP22, ARHGAP30, ARHGAP9, ARHGEF25, ARHGEF4, ARHGEF40, ARL14, ARMC12, ARNT2, ARSL, ASAP3, ASCL1, ASPN, ATG9B, ATP10A, ATP10B, ATP13A4, ATP1A2, ATP2A3, ATP5MGL, ATP6V0A4, ATP6V0C, ATP6V1B1, ATP8A1, AXDND1, AXL, B3GALT5, B4GALNT3, BCAT1, BCL2L14, BCO1, BDNF, BEST1, BEST4, BEX5, BGN, BHLHA15, BHLHE41, BIN2, BLNK, BMP2, BMP4, BMP6, BMPER, BNIP5, BOD1L2, BPIFC, BRSK2, BST1, BTBD16, BTBD17, BTBD19, BTNL3, C11orf91, C14orf132, C15orf62, C19orf18, C19orf84, C2, C20orf203, C5AR1, C6orf141, C8orf44-SGK3, CA1, CA8, CA9, CACNA1A, CACNA1E, CACNA1F, CACNA1I, CACNA2D2, CACNA2D3, CACNG8, CADPS, CALB1, CALB2, CALCR, CALHM3, CALML3, CAMKV, CAPN12, CAPN3, CAPN6, CAPN9, CARD9, CASP1, CASTOR1, CATSPERQ, CATSPERT, CAV1, CAVIN3, CBARP, CC2D2B, CCDC110, CCDC141, CCDC149, CCDC158, CCDC170, CCDC175, CCDC69, CCDC80, CCDC85A, CCDC85B, CCL14, CCL2, CCL22, CCL26, CCL28, CCN2, CCND1, CCNI2, CCR4, CCR9, CD14, CD163, CD177, CD300C, CD36, CD4, CD40, CD6, CD7, CD79A, CD79B, CD82, CD8B2, CD96, CDH11, CDH16, CDH17, CDH23, CDHR1, CDK14, CDK6, CDSN, CDX1, CEACAM18, CEACAM5, CEACAM6, CEACAM7, CEL, CELF5, CEMIP, CEMP1, CEP112, CERS3, CERS4, CES1, CES2, CES3, CFAP157, CFAP210, CFAP221, CFAP299, CFAP47, CFAP57, CFAP61, CFAP65, CFAP70, CFAP91, CFAP92, CFB, CFI, CFTR, CHI3L1, CHI3L2, CHIT1, CHN2, CHODL, CHP2, CHRFAM7A, CHRM1, CHRNA7, CHST11, CIART, CIMAP3, CIMIP2B, CIROZ, CITED2, CKM, CLCA4, CLCN1, CLDN15, CLDN17, CLDN2, CLDN23, CLDN9, CLEC12A, CLGN, CLIC3, CLIC6, CLPSL1, CLTRN, CLU, CNDP1, CNN2, CNR2, CNTNAP1, COL11A2, COL12A1, COL13A1, COL1A2, COL22A1, COL25A1, COL27A1, COL4A1, COL4A4, COL4A5, COL4A6, COL6A3, COL6A5, COL6A6, COL8A1, COL8A2, COL9A2, COL9A3, COPZ2, CPA4, CPAMD8, CPE, CPLX2, CPNE4, CPNE8, CPQ, CPS1, CPSF4L, CPXM2, CRCT1, CREB3L1, CREB5, CRMP1, CRYBA2, CSAG3, CSF1, CSF1R, CSF2, CSF2RB, CSGALNACT1, CSMD2, CSMD3, CSNK1A1L, CSPG4, CSRNP1, CST6, CT45A1, CT45A10, CTNNA2, CTNNA3, CTSD, CTSE, CTXND1, CX3CL1, CXCL1, CXCL10, CXCL11, CXCL14, CXCL17, CXCL2, CXCL3, CXCL6, CXCL8, CXCR1, CXCR2, CXCR3, CXXC4, CYB5B, CYFIP2, CYP17A1, CYP1B1, CYP24A1, CYP27A1, CYP27B1, CYP27C1, CYP2B6, CYP2C18, CYP2C19, CYP2C9, CYP2J2, CYP3A7, CYP4X1, CYS1, CYSRT1, DAB2, DACH1, DACT1, DCBLD2, DCDC1, DCHS2, DCLK2, DDC, DDIT4, DEFB1, DENND1C, DENND2A, DEPDC1B, DEPP1, DEPTOR, DGKI, DHRS9, DKK1, DKK4, DKKL1, DLEC1, DLG2, DLL4, DMBT1, DMRT1, DNAAF1, DNAAF11, DNAAF4, DNAH10, DNAH9, DNAJC15, DNAJC5G, DOCK11, DOCK2, DOCK4, DOK7, DPEP1, DPEP2, DPF1, DRAXIN, DRC7, DRD2, DSG1, DSG4, DTNA, DUOX1, DUSP1, DUSP15, DUSP4, DUSP5, DUSP6, DYRK1B, DYRK3, EBF4, ECM2, EDN2, EDN3, EFCC1, EFHC2, EFS, EGFL6, EGFR, EGLN3, EGR1, EIF3CL, EIF4EBP3, EIF5A2, ELFN2, EMP1, ENOX1, ENPP1, ENPP7, ENTPD1, ENTREP1, EPB41L3, EPHA2, EPHA8, EPHB1, EPHB6, EPPIN, EPPIN-WFDC6, ERC2, EREG, ERICH4, ERICH5, ERN2, ERO1A, ERO1B, ERRFI1, ESPNL, ESR1, ESR2, ESRRG, ETS2, ETV1, ETV4, ETV5, EVA1A, EVA1B, EVPLL, EXOC3L1, EXOC3L4, EXT1, EYA2, F13A1, F3, FABP2, FABP3, FABP4, FABP6, FADS1, FADS2, FADS6, FAM131B, FAM13C, FAM156B, FAM169A, FAM171B, FAM177B, FAM194C, FAM221B, FAM3B, FAM43A, FAM50B, FAM78B, FAM81B, FAM90A1, FAM9C, FAT2, FBLN5, FBN2, FBN3, FBP1, FBXO15, FBXO17, FBXO39, FCGBP, FCGRT, FCMR, FER1L6, FEZ1, FEZF1, FFAR2, FGF13, FGF19, FGF2, FGF3, FGFBP1, FGFR1, FGGY, FGR, FHL1, FHL2, FHOD3, FIBCD1, FIGNL2, FILIP1L, FLNC, FLT4, FMO5, FMOD, FN1, FNDC7, FOLR1, FOS, FOSB, FOSL1, FOXA1, FOXF1, FOXJ1, FOXL1, FOXP2, FPR2, FREM1, FRMD1, FRMD3, FSD1, FUT6, FUZ, FXYD2, FXYD5, FYN, G6PC1, GAB3, GABRB3, GABRP, GABRQ, GADD45A, GADD45B, GAL, GAL3ST4, GALNT18, GALNT6, GALNT8, GARIN1B, GAS7, GASK1B, GATA6, GATD3, GBA3, GBP2, GBP4, GCGR, GCHFR, GCNT4, GCOM1, GDF15, GDF7, GDPD2, GDPD3, GFI1B, GGT1, GJA3, GJB2, GJB4, GJB7, GJC2, GKAP1, GLIPR1, GLOD5, GLRX, GLTP, GLUD2, GLYATL1, GMPR, GNAL, GNAT1, GNB3, GNE, GNG2, GNG4, GNRHR, GOLGA7B, GOLGA8K, GOLGA8M, GOLGA8N, GPAT2, GPC2, GPC3, GPC4, GPD1, GPER1, GPM6A, GPM6B, GPNMB, GPR142, GPR155, GPR15LG, GPR173, GPR176, GPR179, GPR20, GPR3, GPR37L1, GPR50, GPR63, GPRC5A, GPRC5D, GPRIN3, GPSM1, GPX2, GPX3, GRAMD2A, GRB14, GREB1, GRIA1, GRIP2, GRK7, GSDMA, GSDMB, GSDMC, GSTM2, GUCY2C, GUCY2D, GXYLT2, GYG2, H1-3, H1-5, H2AC12, H2AC18, H2AC19, H2BC12L, H3-5, H3C1, H3C12, H3C14, H3C15, H3C7, H4C1, H4C11, H4C12, H4C15, H4C9, HAAO, HAVCR1, HCK, HCN2, HDAC9, HECW1, HEG1, HEPH, HEPHL1, HES4, HES5, HEY1, HGFAC, HHAT, HHLA2, HID1, HK2, HLA-DOA, HLA-DPB1, HLA-DQA1, HMCN2, HMGA2, HMGN5, HNF1A, HNRNPCL1, HOXA13, HOXC10, HOXC11, HOXC12, HOXC4, HOXC5, HOXC6, HOXC8, HOXC9, HOXD3, HPCAL4, HPD, HPN, HPX, HRK, HS3ST1, HS3ST3B1, HSD17B14, HSD17B2, HSF4, HSF5, HSFX1, HSPB9, HTR3A, HTR4, HVCN1, HYDIN, ID1, IDO1, IER3, IER5, IER5L, IFITM2, IFNE, IGF2, IGFALS, IGFBP4, IGFL1, IGFL2, IGFL4, IGSF23, IHH, IL10RA, IL11, IL12A, IL16, IL17C, IL17REL, IL18, IL18R1, IL19, IL1A, IL1B, IL1R2, IL1RN, IL20RA, IL22RA2, IL23A, IL27RA, IL2RG, IL32, IL34, IL36A, IL36B, IL36G, IL40, ILDR2, INCA1, INKA2, INMT, INPP5D, INPP5J, INSIG1, INTS6L, IQGAP2, IRAK2, IRF4, IRS1, IRX4, IRX6, ISG15, ITGA1, ITGA2, ITGA5, ITGAM, ITGB2, ITGB5, ITGB7, ITIH6, ITM2C, ITPR1, ITPRID1, IVL, IYD, JPH3, JPH4, JUNB, KCNAB1, KCNB2, KCND1, KCNG1, KCNH4, KCNJ15, KCNJ2, KCNJ3, KCNK15, KCNK17, KCNK3, KCNK9, KCNMA1, KCNN4, KCNQ3, KCTD12, KDR, KIAA0040, KIAA1549L, KIAA1755, KIF12, KIF1A, KIF5A, KIF6, KIFC3, KIT, KITLG, KIZ, KL, KLHDC1, KLHL13, KLHL30, KLHL32, KLK1, KLK10, KLK13, KLK14, KLK3, KLK5, KLK7, KPNA7, KPRP, KRABD2, KRT1, KRT17, KRT20, KRT27, KRT3, KRT31, KRT33B, KRT34, KRT37, KRT5, KRT6A, KRT7, KRT71, KRT78, KRT79, KRT83, KRTAP1-3, KRTAP2-3, KRTAP4-12, KRTAP4-7, KRTAP4-8, KRTAP4-9, KRTAP5-7, KSR1, KY, L3MBTL4, LAMA2, LAMA3, LAMA4, LAMC3, LAMP5, LAPTM5, LAT2, LBH, LCE3C, LCE3D, LCE3E, LCK, LDLR, LDLRAD4, LEFTY1, LEMD1, LGALS2, LGALS4, LGALS7, LGALS7B, LGI2, LGR5, LHX9, LIF, LIMD2, LINGO1, LIPC, LIPK, LMO7, LMOD3, LPAR1, LPO, LRAT, LRFN4, LRG1, LRP4, LRRC10B, LRRC31, LRRC34, LRRC36, LRRC43, LRRC8A, LRRC9, LRRK2, LRRN2, LSP1, LTB, LTBP1, LTBP3, LURAP1L, LXN, LY6K, LYPD8, LYZ, LZTS1, MAB21L4, MACROH2A2, MAFF, MAGEA1, MAGEA10, MAGEA11, MAGEA12, MAGEA4, MAGEA8, MAGEA9B, MAGEB2, MAGEB6, MAGEC2, MAGEC3, MAGEH1, MAGI2, MAL, MALL, MALRD1, MAMLD1, MANEAL, MAOB, MAP1LC3A, MAP3K12, MAPT, MARCO, MARK1, MAT1A, MATN1, MB, MCMDC2, MDFI, MDH1B, MEFV, MEGF10, MEGF11, MEGF6, MEI1, MEIS3, MEP1A, MERTK, MGAM2, MGAT5B, MIA2, MLC1, MME, MMP1, MMP10, MMP2, MMP20, MMP24, MMP7, MNX1, MOB3B, MOCOS, MOGAT2, MORN5, MPO, MPRIP, MRAS, MRGPRX1, MROH2A, MROH5, MRPL23, MS4A15, MS4A8, MSI1, MSX2, MT-ND6, MT2A, MT3, MTARC2, MTMR11, MUC1, MUC12, MUC13, MUC17, MUC19, MUC21, MUC22, MUC3A, MUC4, MUC5AC, MUC5B, MUCL1, MUCL3, MXD1, MXRA5, MYBPHL, MYCBPAP, MYCN, MYEF2, MYEOV, MYH15, MYH7, MYL2, MYO18B, MYO1A, MYO1G, MYOM1, MYRIP, MYZAP, N4BP2L1, N4BP3, NAALADL1, NABP1, NACA2, NANOG, NAV3, NCALD, NCAM1, NCF4, NCR1, NDNF, NDRG1, NDRG2, NEB, NECTIN1, NECTIN3, NEK5, NELL2, NEURL1, NFASC, NFE2, NHERF4, NHS, NHSL2, NIBAN1, NIBAN2, NICOL1, NID1, NIPAL4, NKD2, NKX6-1, NLRP12, NLRP2, NLRP4, NLRP6, NLRP7, NME5, NME9, NMNAT2, NMUR2, NNMT, NOS2, NOTUM, NOX5, NOXRED1, NPC1L1, NPHS1, NPIPA2, NPIPA8, NPIPB11, NPSR1, NR1I2, NR3C2, NR5A2, NREP, NRG1, NRG2, NRP1, NRP2, NRXN3, NT5E, NTM, NTN4, NTN5, NTSR1, NUP210, NUPR1, NWD1, NXF3, NXPE1, NYAP2, OBP2B, ODAM, OLFM4, OLR1, ONECUT3, OPRM1, OR10AC1, OR13A1, OR1L8, OR1Q1, OR2D2, OR2J2, ORM2, OSBPL6, OSR2, OTOF, OTOG, OTUD7A, OVGP1, OXER1, P2RY1, PABPC3, PACSIN1, PADI1, PADI2, PADI3, PAG1, PAH, PALLD, PALM3, PANO1, PAPLN, PAPPA, PAPPA2, PAPSS2, PAQR8, PARM1, PARP15, PARVB, PAX2, PAX5, PCDH19, PCDHA12, PCDHB16, PCDHB5, PCDHB6, PCDHB7, PCDHB8, PCK1, PCLO, PCP4, PDE4B, PDE4D, PDGFD, PDK4, PDLIM3, PDZK1, PDZK1IP1, PDZRN3, PEG10, PELI2, PF4, PFKFB3, PFKP, PFN2, PGAM4, PGAP4, PGBD5, PGC, PGGHG, PGLYRP2, PGM5, PHACTR1, PHACTR3, PHGDH, PHGR1, PHLDA1, PHLDA2, PHLDB2, PHOSPHO1, PHYHD1, PHYHIP, PI3, PID1, PIGR, PIK3R5, PIM1, PIP5K1B, PIPOX, PITX1, PIWIL1, PIWIL2, PKDCC, PKLR, PKNOX2, PLA1A, PLA2G4A, PLA2G4C, PLA2G4D, PLA2G4E, PLAC8, PLAT, PLAU, PLCB2, PLCE1, PLCL1, PLCL2, PLCXD1, PLD5, PLEC, PLEKHA4, PLEKHG7, PLEKHH2, PLEKHS1, PLK3, PLSCR4, PLXNA2, PLXNA4, PLXNC1, PNLIPRP3, PNMA5, POF1B, PON1, POPDC2, POSTN, POTEI, POU2AF3, POU5F1B, PPARD, PPARGC1A, PPBP, PPEF1, PPFIBP2, PPP1R18, PPP1R1A, PPP1R3G, PRB2, PRCD, PRDM1, PRDM16, PREX2, PRICKLE2, PRIMA1, PRKCG, PRLR, PRMT8, PROM1, PRPH, PRR22, PRR7, PRR9, PRRX2, PRSS23, PRSS27, PRSS36, PRTG, PRUNE2, PSORS1C2, PTCH1, PTCH2, PTGES3L, PTGS1, PTH2R, PTPRO, PTPRS, PTTG2, PXDN, PYGB, PYGL, PYGO1, RAB15, RAB19, RAB27B, RAB35, RAB37, RAB6C, RAB9B, RADIL, RAET1G, RAI2, RAMP2, RAPGEF3, RARRES1, RASGEF1A, RASGRP1, RASGRP2, RASL10B, RASL11A, RASSF10, RASSF4, RBM11, RBP1, RBP2, RBP4, RBPMS, RCBTB2, RCN3, REEP1, REG1A, REG1B, RET, RETREG1, RFX8, RGL4, RGPD4, RGPD5, RGPD6, RHEX, RHOD, RIMBP2, RIMKLA, RIMKLB, RNASE7, RND2, RNF144B, RNF186, RNF212B, RNF222, RNF223, RNF39, RNFT2, ROBO4, RP1, RPGRIP1, RPL10L, RPS16, RPS6KA6, RPTN, RRAD, RTBDN, RTKN2, RTN4R, RTN4RL1, RUFY4, RUNDC3A, RXFP4, RYR1, RYR2, S100A11, S100A4, S100A9, S100P, SAA1, SAA2, SACK1A, SACK1C, SAMD3, SAMD5, SAMD9, SAPCD2, SARM1, SASH1, SAXO5, SCD, SCEL, SCML2, SCN4A, SCN5A, SCN9A, SCNN1B, SDK2, SDR9C7, SEC14L2, SEC14L6, SEC16B, SECTM1, SELENBP1, SELENOM, SELL, SEMA3A, SEMA3F, SEMA3G, SEMA4G, SEMA6A, SEMA6C, SEPTIN4, SEPTIN5, SERPINA1, SERPINA4, SERPINB13, SERPINB2, SERPINB3, SERPINB4, SERPINB7, SERPINE1, SERPINE2, SERPING1, SETSIP, SFTPA2, SGK1, SGK2, SGSH, SGSM1, SH3BP5, SH3PXD2A, SH3RF3, SH3TC1, SHANK1, SHB, SHH, SHOX2, SIDT1, SIK1, SLA2, SLC12A3, SLC12A5, SLC13A3, SLC14A2, SLC16A14, SLC16A2, SLC16A3, SLC16A6, SLC16A9, SLC17A4, SLC17A9, SLC19A3, SLC1A7, SLC22A11, SLC22A31, SLC23A1, SLC23A3, SLC24A4, SLC25A20, SLC25A29, SLC25A48, SLC26A3, SLC26A7, SLC28A3, SLC2A1, SLC2A3, SLC2A4, SLC2A5, SLC2A6, SLC30A10, SLC30A3, SLC34A2, SLC38A3, SLC39A5, SLC3A1, SLC43A1, SLC43A3, SLC44A4, SLC47A2, SLC4A4, SLC4A8, SLC4A9, SLC51A, SLC52A1, SLC5A12, SLC5A2, SLC5A9, SLC60A1, SLC6A11, SLC6A12, SLC6A14, SLC6A16, SLC6A7, SLC7A11, SLC7A2, SLC7A8, SLC7A9, SLC9A3, SLC9C1, SLCO1B1, SLCO1B3, SLCO2A1, SLCO2B1, SLCO4A1, SLFNL1, SLIT1, SLIT3, SMAD6, SMC1B, SMIM10, SMIM10L2A, SMIM24, SMO, SMPX, SNCB, SNX20, SNX9, SOAT2, SOCS1, SOX6, SOX8, SPAG17, SPATA32, SPATC1L, SPDYC, SPEF1, SPESP1, SPIB, SPINK1, SPINK5, SPINK7, SPMIP5, SPMIP6, SPRED1, SPRR1A, SPRR1B, SPRR2D, SPRR2E, SPRR3, SPRY4, SPTB, SPTBN5, SPTSSB, SRGN, SRL, SRPK3, SRPX2, SRRM4, SSC5D, SSPN, ST3GAL4, ST3GAL6, ST8SIA6, STAC2, STAG3, STAT4, STC2, STEAP1, STOM, STOX2, STRC, STYK1, SUGCT, SULT1C2, SULT1E1, SULT2B1, SUN3, SUSD4, SV2A, SV2B, SVEP1, SYCE1L, SYN2, SYN3, SYNE1, SYNE3, SYT2, SYT5, TAC3, TACR2, TAFA3, TAGAP, TAS2R3, TAS2R5, TAS2R60, TBATA, TBX4, TBX5, TCEA2, TCEA3, TCF24, TCHH, TCN1, TDRD5, TDRD6, TEKT5, TFAP2C, TFEC, TFF3, TFR2, TGFA, TGFB1, TGFB2, TGFBI, TGM2, TGM3, TGM5, TGM6, TH, THBS4, THRB, TIAM1, TKTL1, TLE6, TLR3, TLR5, TLX1, TM4SF20, TM4SF4, TMC7, TMCC3, TMEM132C, TMEM132D, TMEM132E, TMEM140, TMEM150B, TMEM150C, TMEM154, TMEM158, TMEM190, TMEM200A, TMEM220, TMEM229B, TMEM238L, TMEM253, TMEM255B, TMEM266, TMEM40, TMEM52B, TMEM63C, TMEM72, TMEM86A, TMEM8B, TMEM95, TMEM98, TMOD1, TMPRSS11D, TMPRSS11E, TMPRSS11F, TMTC1, TNFAIP3, TNFRSF11A, TNFRSF1B, TNMD, TNNC2, TNNT3, TNS4, TOR4A, TOX2, TP53AIP1, TPM4, TPO, TPPP, TPSG1, TRAF3IP3, TRDN, TREH, TRIM10, TRIM15, TRIM54, TRIM63, TRIM74, TRMT9B, TRPA1, TRPM3, TRPM8, TRPV6, TSNAXIP1, TSPAN12, TSPAN6, TSPAN7, TSPAN8, TSPYL5, TSSK4, TTC28, TTC9, TTLL6, TTYH1, TTYH2, TXLNB, UBASH3A, UBASH3B, UCHL1, UGT1A1, UGT1A6, UGT2B15, UGT2B17, UNC13A, UNC5A, UNC93A, UPK3A, USP51, UST, UTY, VASH1, VASN, VAV2, VEGFD, VIM, VIPR1, VRTN, VSIG2, VSTM2L, VSTM5, VWA2, VWA3B, VWA5A, VWA5B1, VWCE, WFDC10B, WFDC2, WFDC5, WFDC6, WFDC8, WFS1, WHRN, WIPF3, WNK4, WNT10B, WNT16, WNT5B, WT1, XAGE1B, XCL1, XCR1, XPNPEP2, YJEFN3, ZAP70, ZBED2, ZC3H11B, ZC3H12D, ZDHHC15, ZEB2, ZFHX2, ZFP42, ZFPM2, ZIC2, ZMAT1, ZMYND15, ZNF114, ZNF134, ZNF223, ZNF233, ZNF280A, ZNF280B, ZNF365, ZNF541, ZNF556, ZNF618, ZNF662, ZNF711, ZNF85
Column: 43018_2024_800_MOESM2_ESM.xlsx-Table-13-symbol

Genes (5): GAPDH, HRAS, KRAS, MRAS, NRAS
Column: 43018_2024_800_MOESM3_ESM.pdf-0-1st_Antibody; 43018_2024_800_MOESM3_ESM.pdf-6-1st_Antibody; 43018_2024_800_MOESM3_ESM.pdf-8-1st_Antibody; 43018_2024_800_MOESM3_ESM.pdf-10-Unnamed_0; 43018_2024_800_MOESM3_ESM.pdf-12-1st_Antibody

Genes (19): AR, CAPN9, CXCL16, DUSP4, DUSP6, ERBB2, ERBB3, ETV4, ETV5, HEY1, IER5, MUCL3, MYEOV, PDGFA, PHLDA1, SOS1, SOS2, SPRED1, STC1
Column: 43018_2024_800_MOESM8_ESM.xlsx-Fig_5B-symbol

Genes (1725): A1CF, AANAT, ABCA1, ABCA10, ABCA13, ABCA6, ABCB1, ABCB4, ABCC2, ABCC3, ABCG2, ABCG5, ABCG8, ABI3BP, ABLIM3, ACADL, ACE2, ACKR2, ACKR3, ACP7, ACRBP, ACSM3, ACSS1, ACTA2, ACTG2, ACTL8, ACVRL1, ADA2, ADAM19, ADAM23, ADAMTS10, ADAMTS16, ADAMTS20, ADAMTS9, ADCY4, ADCY5, ADGRD1, ADGRE2, ADGRF1, ADGRF3, ADGRG2, ADGRG7, ADGRL2, ADH4, ADH6, ADIRF, ADM, ADORA1, ADRA1D, ADRA2A, ADRB2, ADTRP, AFF2, AGAP2, AGBL4, AGRN, AGT, AIFM3, AKAP7, ALDH1A1, ALDH1A2, ALDH1L2, ALDH3A1, ALDOB, ALDOC, ALOX15, ALOX5, ALPI, ALX1, AMDHD1, ANG, ANGPTL2, ANK1, ANKDD1B, ANKK1, ANKRD22, ANKRD29, ANKRD30A, ANKRD33B, ANKRD34A, ANKRD37, ANKRD40CL, ANKRD44, ANKRD6, ANKRD62, ANKS1B, ANKS4B, ANPEP, ANTXR2, ANXA1, ANXA13, ANXA8, AOC3, AOX1, APBA2, APLF, APOB, APOBEC1, APOBEC3B, APOBR, APOE, APOL4, AQP1, AQP7, AR, ARC, AREG, ARHGAP22, ARHGAP30, ARHGAP9, ARHGEF25, ARHGEF4, ARHGEF40, ARL14, ARMC12, ARNT2, ARSL, ASAP3, ASCL1, ASPN, ATG9B, ATP10A, ATP10B, ATP13A4, ATP1A2, ATP2A3, ATP5MGL, ATP6V0A4, ATP6V0C, ATP6V1B1, ATP8A1, AXDND1, AXL, B3GALT5, B4GALNT3, BCAT1, BCL2L14, BCO1, BDNF, BEST1, BEST4, BEX5, BGN, BHLHA15, BHLHE41, BIN2, BLNK, BMP2, BMP4, BMP6, BMPER, BNIP5, BOD1L2, BPIFC, BRSK2, BST1, BTBD16, BTBD17, BTBD19, BTNL3, C11orf91, C14orf132, C15orf62, C19orf18, C19orf84, C2, C20orf203, C5AR1, C6orf141, C8orf44-SGK3, CA1, CA8, CA9, CACNA1A, CACNA1E, CACNA1F, CACNA1I, CACNA2D2, CACNA2D3, CACNG8, CADPS, CALB1, CALB2, CALCR, CALHM3, CALML3, CAMKV, CAPN12, CAPN3, CAPN6, CAPN9, CARD9, CASP1, CASTOR1, CATSPERQ, CATSPERT, CAV1, CAVIN3, CBARP, CC2D2B, CCDC110, CCDC141, CCDC149, CCDC158, CCDC170, CCDC175, CCDC69, CCDC80, CCDC85A, CCDC85B, CCL14, CCL2, CCL22, CCL26, CCL28, CCN2, CCND1, CCNI2, CCR4, CCR9, CD14, CD163, CD177, CD300C, CD36, CD4, CD40, CD6, CD7, CD79A, CD79B, CD82, CD8B2, CD96, CDH11, CDH16, CDH17, CDH23, CDHR1, CDK14, CDK6, CDSN, CDX1, CEACAM18, CEACAM5, CEACAM6, CEACAM7, CEL, CELF5, CEMIP, CEMP1, CEP112, CERS3, CERS4, CES1, CES2, CES3, CFAP157, CFAP210, CFAP221, CFAP299, CFAP47, CFAP57, CFAP61, CFAP65, CFAP70, CFAP91, CFAP92, CFB, CFI, CFTR, CHI3L1, CHI3L2, CHIT1, CHN2, CHODL, CHP2, CHRFAM7A, CHRM1, CHRNA7, CHST11, CIART, CIMAP3, CIMIP2B, CIROZ, CITED2, CKM, CLCA4, CLCN1, CLDN15, CLDN17, CLDN2, CLDN23, CLDN9, CLEC12A, CLGN, CLIC3, CLIC6, CLPSL1, CLTRN, CLU, CNDP1, CNN2, CNR2, CNTNAP1, COL11A2, COL12A1, COL13A1, COL1A2, COL22A1, COL25A1, COL27A1, COL4A1, COL4A4, COL4A5, COL4A6, COL6A3, COL6A5, COL6A6, COL8A1, COL8A2, COL9A2, COL9A3, COPZ2, CPA4, CPAMD8, CPE, CPLX2, CPNE4, CPNE8, CPQ, CPS1, CPSF4L, CPXM2, CRCT1, CREB3L1, CREB5, CRMP1, CRYBA2, CSAG3, CSF1, CSF1R, CSF2, CSF2RB, CSGALNACT1, CSMD2, CSMD3, CSNK1A1L, CSPG4, CSRNP1, CST6, CT45A1, CT45A10, CTNNA2, CTNNA3, CTSD, CTSE, CTXND1, CX3CL1, CXCL1, CXCL10, CXCL11, CXCL14, CXCL17, CXCL2, CXCL3, CXCL6, CXCL8, CXCR1, CXCR2, CXCR3, CXXC4, CYB5B, CYFIP2, CYP17A1, CYP1B1, CYP24A1, CYP27A1, CYP27B1, CYP27C1, CYP2B6, CYP2C18, CYP2C19, CYP2C9, CYP2J2, CYP3A7, CYP4X1, CYS1, CYSRT1, DAB2, DACH1, DACT1, DCBLD2, DCDC1, DCHS2, DCLK2, DDC, DDIT4, DEFB1, DENND1C, DENND2A, DEPDC1B, DEPP1, DEPTOR, DGKI, DHRS9, DKK1, DKK4, DKKL1, DLEC1, DLG2, DLL4, DMBT1, DMRT1, DNAAF1, DNAAF11, DNAAF4, DNAH10, DNAH9, DNAJC15, DNAJC5G, DOCK11, DOCK2, DOCK4, DOK7, DPEP1, DPEP2, DPF1, DRAXIN, DRC7, DRD2, DSG1, DSG4, DTNA, DUOX1, DUSP1, DUSP15, DUSP4, DUSP5, DUSP6, DYRK1B, DYRK3, EBF4, ECM2, EDN2, EDN3, EFCC1, EFHC2, EFS, EGFL6, EGFR, EGLN3, EGR1, EIF3CL, EIF4EBP3, EIF5A2, ELFN2, EMP1, ENOX1, ENPP1, ENPP7, ENTPD1, ENTREP1, EPB41L3, EPHA2, EPHA8, EPHB1, EPHB6, EPPIN, EPPIN-WFDC6, ERC2, EREG, ERICH4, ERICH5, ERN2, ERO1A, ERO1B, ERRFI1, ESPNL, ESR1, ESR2, ESRRG, ETS2, ETV1, ETV4, ETV5, EVA1A, EVA1B, EVPLL, EXOC3L1, EXOC3L4, EXT1, EYA2, F13A1, F3, FABP2, FABP3, FABP4, FABP6, FADS1, FADS2, FADS6, FAM131B, FAM13C, FAM156B, FAM169A, FAM171B, FAM177B, FAM194C, FAM221B, FAM3B, FAM43A, FAM50B, FAM78B, FAM81B, FAM90A1, FAM9C, FAT2, FBLN5, FBN2, FBN3, FBP1, FBXO15, FBXO17, FBXO39, FCGBP, FCGRT, FCMR, FER1L6, FEZ1, FEZF1, FFAR2, FGF13, FGF19, FGF2, FGF3, FGFBP1, FGFR1, FGGY, FGR, FHL1, FHL2, FHOD3, FIBCD1, FIGNL2, FILIP1L, FLNC, FLT4, FMO5, FMOD, FN1, FNDC7, FOLR1, FOS, FOSB, FOSL1, FOXA1, FOXF1, FOXJ1, FOXL1, FOXP2, FPR2, FREM1, FRMD1, FRMD3, FSD1, FUT6, FUZ, FXYD2, FXYD5, FYN, G6PC1, GAB3, GABRB3, GABRP, GABRQ, GADD45A, GADD45B, GAL, GAL3ST4, GALNT18, GALNT6, GALNT8, GARIN1B, GAS7, GASK1B, GATA6, GATD3, GBA3, GBP2, GBP4, GCGR, GCHFR, GCNT4, GCOM1, GDF15, GDF7, GDPD2, GDPD3, GFI1B, GGT1, GJA3, GJB2, GJB4, GJB7, GJC2, GKAP1, GLIPR1, GLOD5, GLRX, GLTP, GLUD2, GLYATL1, GMPR, GNAL, GNAT1, GNB3, GNE, GNG2, GNG4, GNRHR, GOLGA7B, GOLGA8K, GOLGA8M, GOLGA8N, GPAT2, GPC2, GPC3, GPC4, GPD1, GPER1, GPM6A, GPM6B, GPNMB, GPR142, GPR155, GPR15LG, GPR173, GPR176, GPR179, GPR20, GPR3, GPR37L1, GPR50, GPR63, GPRC5A, GPRC5D, GPRIN3, GPSM1, GPX2, GPX3, GRAMD2A, GRB14, GREB1, GRIA1, GRIP2, GRK7, GSDMA, GSDMB, GSDMC, GSTM2, GUCY2C, GUCY2D, GXYLT2, GYG2, H1-3, H1-5, H2AC12, H2AC18, H2AC19, H2BC12L, H3-5, H3C1, H3C12, H3C14, H3C15, H3C7, H4C1, H4C11, H4C12, H4C15, H4C9, HAAO, HAVCR1, HCK, HCN2, HDAC9, HECW1, HEG1, HEPH, HEPHL1, HES4, HES5, HEY1, HGFAC, HHAT, HHLA2, HID1, HK2, HLA-DOA, HLA-DPB1, HLA-DQA1, HMCN2, HMGA2, HMGN5, HNF1A, HNRNPCL1, HOXA13, HOXC10, HOXC11, HOXC12, HOXC4, HOXC5, HOXC6, HOXC8, HOXC9, HOXD3, HPCAL4, HPD, HPN, HPX, HRK, HS3ST1, HS3ST3B1, HSD17B14, HSD17B2, HSF4, HSF5, HSFX1, HSPB9, HTR3A, HTR4, HVCN1, HYDIN, ID1, IDO1, IER3, IER5, IER5L, IFITM2, IFNE, IGF2, IGFALS, IGFBP4, IGFL1, IGFL2, IGFL4, IGSF23, IHH, IL10RA, IL11, IL12A, IL16, IL17C, IL17REL, IL18, IL18R1, IL19, IL1A, IL1B, IL1R2, IL1RN, IL20RA, IL22RA2, IL23A, IL27RA, IL2RG, IL32, IL34, IL36A, IL36B, IL36G, IL40, ILDR2, INCA1, INKA2, INMT, INPP5D, INPP5J, INSIG1, INTS6L, IQGAP2, IRAK2, IRF4, IRS1, IRX4, IRX6, ISG15, ITGA1, ITGA2, ITGA5, ITGAM, ITGB2, ITGB5, ITGB7, ITIH6, ITM2C, ITPR1, ITPRID1, IVL, IYD, JPH3, JPH4, JUNB, KCNAB1, KCNB2, KCND1, KCNG1, KCNH4, KCNJ15, KCNJ2, KCNJ3, KCNK15, KCNK17, KCNK3, KCNK9, KCNMA1, KCNN4, KCNQ3, KCTD12, KDR, KIAA0040, KIAA1549L, KIAA1755, KIF12, KIF1A, KIF5A, KIF6, KIFC3, KIT, KITLG, KIZ, KL, KLHDC1, KLHL13, KLHL30, KLHL32, KLK1, KLK10, KLK13, KLK14, KLK3, KLK5, KLK7, KPNA7, KPRP, KRABD2, KRT1, KRT17, KRT20, KRT27, KRT3, KRT31, KRT33B, KRT34, KRT37, KRT5, KRT6A, KRT7, KRT71, KRT78, KRT79, KRT83, KRTAP1-3, KRTAP2-3, KRTAP4-12, KRTAP4-7, KRTAP4-8, KRTAP4-9, KRTAP5-7, KSR1, KY, L3MBTL4, LAMA2, LAMA3, LAMA4, LAMC3, LAMP5, LAPTM5, LAT2, LBH, LCE3C, LCE3D, LCE3E, LCK, LDLR, LDLRAD4, LEFTY1, LEMD1, LGALS2, LGALS4, LGALS7, LGALS7B, LGI2, LGR5, LHX9, LIF, LIMD2, LINGO1, LIPC, LIPK, LMO7, LMOD3, LPAR1, LPO, LRAT, LRFN4, LRG1, LRP4, LRRC10B, LRRC31, LRRC34, LRRC36, LRRC43, LRRC8A, LRRC9, LRRK2, LRRN2, LSP1, LTB, LTBP1, LTBP3, LURAP1L, LXN, LY6K, LYPD8, LYZ, LZTS1, MAB21L4, MACROH2A2, MAFF, MAGEA1, MAGEA10, MAGEA11, MAGEA12, MAGEA4, MAGEA8, MAGEA9B, MAGEB2, MAGEB6, MAGEC2, MAGEC3, MAGEH1, MAGI2, MAL, MALL, MALRD1, MAMLD1, MANEAL, MAOB, MAP1LC3A, MAP3K12, MAPT, MARCO, MARK1, MAT1A, MATN1, MB, MCMDC2, MDFI, MDH1B, MEFV, MEGF10, MEGF11, MEGF6, MEI1, MEIS3, MEP1A, MERTK, MGAM2, MGAT5B, MIA2, MLC1, MME, MMP1, MMP10, MMP2, MMP20, MMP24, MMP7, MNX1, MOB3B, MOCOS, MOGAT2, MORN5, MPO, MPRIP, MRAS, MRGPRX1, MROH2A, MROH5, MRPL23, MS4A15, MS4A8, MSI1, MSX2, MT-ND6, MT2A, MT3, MTMR11, MUC1, MUC12, MUC13, MUC17, MUC19, MUC21, MUC22, MUC3A, MUC4, MUC5AC, MUC5B, MUCL1, MUCL3, MXD1, MXRA5, MYBPHL, MYCBPAP, MYCN, MYEF2, MYEOV, MYH15, MYH7, MYL2, MYO18B, MYO1A, MYO1G, MYOM1, MYRIP, MYZAP, N4BP2L1, N4BP3, NAALADL1, NABP1, NACA2, NANOG, NAV3, NCALD, NCAM1, NCF4, NCR1, NDNF, NDRG1, NDRG2, NEB, NECTIN1, NECTIN3, NEK5, NELL2, NEURL1, NFASC, NFE2, NHERF4, NHS, NHSL2, NIBAN1, NIBAN2, NICOL1, NID1, NIPAL4, NKD2, NKX6-1, NLRP12, NLRP2, NLRP4, NLRP6, NLRP7, NME5, NME9, NMNAT2, NMUR2, NNMT, NOS2, NOTUM, NOX5, NOXRED1, NPC1L1, NPHS1, NPIPA2, NPIPA8, NPIPB11, NPSR1, NR1I2, NR3C2, NR5A2, NREP, NRG1, NRG2, NRP1, NRP2, NRXN3, NT5E, NTM, NTN4, NTN5, NTSR1, NUP210, NUPR1, NWD1, NXF3, NXPE1, NYAP2, OBP2B, ODAM, OLFM4, OLR1, ONECUT3, OPRM1, OR10AC1, OR13A1, OR1L8, OR1Q1, OR2D2, OR2J2, ORM2, OSBPL6, OSR2, OTOF, OTOG, OTUD7A, OVGP1, OXER1, P2RY1, PABPC3, PACSIN1, PADI1, PADI2, PADI3, PAG1, PAH, PALLD, PALM3, PANO1, PAPLN, PAPPA, PAPPA2, PAPSS2, PAQR8, PARM1, PARP15, PARVB, PAX2, PAX5, PCDH19, PCDHA12, PCDHB16, PCDHB5, PCDHB6, PCDHB7, PCDHB8, PCK1, PCLO, PCP4, PDE4B, PDE4D, PDGFD, PDK4, PDLIM3, PDZK1, PDZK1IP1, PDZRN3, PEG10, PELI2, PF4, PFKFB3, PFKP, PFN2, PGAM4, PGAP4, PGBD5, PGC, PGGHG, PGLYRP2, PGM5, PHACTR1, PHACTR3, PHGDH, PHGR1, PHLDA1, PHLDA2, PHLDB2, PHOSPHO1, PHYHD1, PHYHIP, PI3, PID1, PIGR, PIK3R5, PIM1, PIP5K1B, PIPOX, PITX1, PIWIL1, PIWIL2, PKDCC, PKLR, PKNOX2, PLA1A, PLA2G4A, PLA2G4C, PLA2G4D, PLA2G4E, PLAC8, PLAT, PLAU, PLCB2, PLCE1, PLCL1, PLCL2, PLCXD1, PLD5, PLEC, PLEKHA4, PLEKHG7, PLEKHH2, PLEKHS1, PLK3, PLSCR4, PLXNA2, PLXNA4, PLXNC1, PNLIPRP3, PNMA5, POF1B, PON1, POPDC2, POSTN, POTEI, POU2AF3, POU5F1B, PPARD, PPARGC1A, PPBP, PPEF1, PPFIBP2, PPP1R18, PPP1R1A, PPP1R3G, PRB2, PRCD, PRDM1, PRDM16, PREX2, PRICKLE2, PRIMA1, PRKCG, PRLR, PRMT8, PROM1, PRPH, PRR22, PRR7, PRR9, PRRX2, PRSS23, PRSS27, PRSS36, PRTG, PRUNE2, PSORS1C2, PTCH1, PTCH2, PTGES3L, PTGS1, PTH2R, PTPRO, PTPRS, PTTG2, PXDN, PYGB, PYGL, PYGO1, RAB15, RAB19, RAB27B, RAB35, RAB37, RAB6C, RAB9B, RADIL, RAET1G, RAI2, RAMP2, RAPGEF3, RARRES1, RASGEF1A, RASGRP1, RASGRP2, RASL10B, RASL11A, RASSF10, RASSF4, RBM11, RBP1, RBP2, RBP4, RBPMS, RCBTB2, RCN3, REEP1, REG1A, REG1B, RET, RETREG1, RFX8, RGL4, RGPD4, RGPD5, RGPD6, RHEX, RHOD, RIMBP2, RIMKLA, RIMKLB, RNASE7, RND2, RNF144B, RNF186, RNF212B, RNF222, RNF223, RNF39, RNFT2, ROBO4, RP1, RPGRIP1, RPL10L, RPS16, RPS6KA6, RPTN, RRAD, RTBDN, RTKN2, RTN4R, RTN4RL1, RUFY4, RUNDC3A, RXFP4, RYR1, RYR2, S100A11, S100A4, S100A9, S100P, SAA1, SAA2, SACK1A, SACK1C, SAMD3, SAMD5, SAMD9, SAPCD2, SARM1, SASH1, SAXO5, SCD, SCEL, SCML2, SCN4A, SCN5A, SCN9A, SCNN1B, SDK2, SDR9C7, SEC14L2, SEC14L6, SEC16B, SECTM1, SELENBP1, SELENOM, SELL, SEMA3A, SEMA3F, SEMA3G, SEMA4G, SEMA6A, SEMA6C, SERPINA1, SERPINA4, SERPINB13, SERPINB2, SERPINB3, SERPINB4, SERPINB7, SERPINE1, SERPINE2, SERPING1, SETSIP, SFTPA2, SGK1, SGK2, SGSH, SGSM1, SH3BP5, SH3PXD2A, SH3RF3, SH3TC1, SHANK1, SHB, SHH, SHOX2, SIDT1, SIK1, SLA2, SLC12A3, SLC12A5, SLC13A3, SLC14A2, SLC16A14, SLC16A2, SLC16A3, SLC16A6, SLC16A9, SLC17A4, SLC17A9, SLC19A3, SLC1A7, SLC22A11, SLC22A31, SLC23A1, SLC23A3, SLC24A4, SLC25A20, SLC25A29, SLC25A48, SLC26A3, SLC26A7, SLC28A3, SLC2A1, SLC2A3, SLC2A4, SLC2A5, SLC2A6, SLC30A10, SLC30A3, SLC34A2, SLC38A3, SLC39A5, SLC3A1, SLC43A1, SLC43A3, SLC44A4, SLC47A2, SLC4A4, SLC4A8, SLC4A9, SLC51A, SLC52A1, SLC5A12, SLC5A2, SLC5A9, SLC60A1, SLC6A11, SLC6A12, SLC6A14, SLC6A16, SLC6A7, SLC7A11, SLC7A2, SLC7A8, SLC7A9, SLC9A3, SLC9C1, SLCO1B1, SLCO1B3, SLCO2A1, SLCO2B1, SLCO4A1, SLFNL1, SLIT1, SLIT3, SMAD6, SMC1B, SMIM10, SMIM10L2A, SMIM24, SMO, SMPX, SNCB, SNX20, SNX9, SOAT2, SOCS1, SOX6, SOX8, SPAG17, SPATA32, SPATC1L, SPDYC, SPEF1, SPESP1, SPIB, SPINK1, SPINK5, SPINK7, SPMIP5, SPMIP6, SPRED1, SPRR1A, SPRR1B, SPRR2D, SPRR2E, SPRR3, SPRY4, SPTB, SPTBN5, SPTSSB, SRGN, SRL, SRPK3, SRPX2, SRRM4, SSC5D, SSPN, ST3GAL4, ST3GAL6, ST8SIA6, STAC2, STAG3, STAT4, STC2, STEAP1, STOM, STOX2, STRC, STYK1, SUGCT, SULT1C2, SULT1E1, SULT2B1, SUN3, SUSD4, SV2A, SV2B, SVEP1, SYCE1L, SYN2, SYN3, SYNE1, SYNE3, SYT2, SYT5, TAC3, TACR2, TAFA3, TAGAP, TAS2R3, TAS2R5, TAS2R60, TBATA, TBX4, TBX5, TCEA2, TCEA3, TCF24, TCHH, TCN1, TDRD5, TDRD6, TEKT5, TFAP2C, TFEC, TFF3, TFR2, TGFA, TGFB1, TGFB2, TGFBI, TGM2, TGM3, TGM5, TGM6, TH, THBS4, THRB, TIAM1, TKTL1, TLE6, TLR3, TLR5, TLX1, TM4SF20, TM4SF4, TMC7, TMCC3, TMEM132C, TMEM132D, TMEM132E, TMEM140, TMEM150B, TMEM150C, TMEM154, TMEM158, TMEM190, TMEM200A, TMEM220, TMEM229B, TMEM238L, TMEM253, TMEM255B, TMEM266, TMEM40, TMEM52B, TMEM63C, TMEM72, TMEM86A, TMEM8B, TMEM95, TMEM98, TMOD1, TMPRSS11D, TMPRSS11E, TMPRSS11F, TMTC1, TNFAIP3, TNFRSF11A, TNFRSF1B, TNMD, TNNC2, TNNT3, TNS4, TOR4A, TOX2, TP53AIP1, TPM4, TPO, TPPP, TPSG1, TRAF3IP3, TRDN, TREH, TRIM10, TRIM15, TRIM54, TRIM63, TRIM74, TRMT9B, TRPA1, TRPM3, TRPM8, TRPV6, TSNAXIP1, TSPAN12, TSPAN6, TSPAN7, TSPAN8, TSPYL5, TSSK4, TTC28, TTC9, TTLL6, TTYH1, TTYH2, TXLNB, UBASH3A, UBASH3B, UCHL1, UGT1A1, UGT1A6, UGT2B15, UGT2B17, UNC13A, UNC5A, UNC93A, UPK3A, USP51, UST, UTY, VASH1, VASN, VAV2, VEGFD, VIM, VIPR1, VRTN, VSIG2, VSTM2L, VSTM5, VWA2, VWA3B, VWA5A, VWA5B1, VWCE, WFDC10B, WFDC2, WFDC5, WFDC6, WFDC8, WFS1, WHRN, WIPF3, WNK4, WNT10B, WNT16, WNT5B, WT1, XAGE1B, XCL1, XCR1, XPNPEP2, YJEFN3, ZAP70, ZBED2, ZC3H11B, ZC3H12D, ZDHHC15, ZEB2, ZFHX2, ZFP42, ZFPM2, ZIC2, ZMAT1, ZMYND15, ZNF114, ZNF134, ZNF223, ZNF233, ZNF280A, ZNF280B, ZNF365, ZNF541, ZNF556, ZNF618, ZNF662, ZNF711, ZNF85
Column: 43018_2024_800_MOESM9_ESM.xlsx-Fig_6d-symbol

Genes (15): CCND1, DUSP4, DUSP6, ERBB2, ERBB3, ETV4, ETV5, FOSL1, PHLDA1, PHLDA2, PLAUR, SOS1, SOS2, SPRY2, SPRY4
Column: 43018_2024_800_MOESM13_ESM.xlsx-ED_Fig_5c-symbol

Genes (61): ABCB1, ANPEP, AXL, BMP2, CCN2, CDH11, CHP2, COL4A4, COL9A3, CSF2, DCBLD2, DUSP5, DUSP6, EDN2, EGR1, ETV1, ETV4, ETV5, F13A1, F3, FGF19, FOSL1, GPR3, GREM1, GUCY2D, ID1, ID4, IER3, IL1A, IL1B, IRS1, ITGA2, ITGA5, KCNN4, KITLG, LAMA3, LCK, MAPT, MEFV, MMP1, MMP10, MRAS, NNMT, NT5E, PAG1, PIGR, PLAT, PLAU, PPBP, RASGRP1, SERPINB2, SERPINE2, SLC6A14, TGFBI, THBS4, TMEM158, TNS4, TSPAN7, UGT2B17, VWA5A, WNT16
Column: 43018_2024_800_MOESM17_ESM.xlsx-ED_Fig_9b-symbol

Paper: PMC11424490 (part 2 of 2)
